Source: Rummagene, which extracts columns of genes from supplementary tables. Genes are given as human symbols even where the study used another organism, and not in the table's order.

Genes (5): SERPINA4, SERPINB1, SERPINB5, SERPINB6, SERPINB8
Column: TSWJ2014-271087.nxml--Power_converter

Paper: PMC4030526
